Gene lists read by software from the paper's tables and supplementary files (Rummagene). Names were converted to human gene symbols, whatever the organism studied; row order is not kept.

Genes (89): AADAT AASS ACACA ACLY ACO2 AGMAT AHCY AHCYL2 ALDH1A1 ALDH1B1 ALOX15B ALOX5 AOX1 ASL ASPNAT ASS1 ATP5F1E ATP5PB BCAT1 BDH2 BHMT COX6B2 CPS1 CS CYP4F2 DBT DHH DLAT DLD ENO1 ENO3 FA2H FAAH FASN GAD1 GLS GLUD1 GLUD2 GOT1 GOT2 GPD1 GPD1L GPT GYS1 HAGHL HMGCS1 IDH1 IDH3A IDO1 IL4I1 IMPA2 MAOA MAOB MAT1A MT-ATP6 NMRK1 NOS1AP NOS2 NT5C2 ODC1 OGDH PC PDHA1 PDHB PDK1 PDK2 PDK3 PDXDC1 PFKL PGK1 PLA2G10 PPARGC1B PRKACA PRODH PYCR1 PYCR2 PYGL PYGM RRM2B SC5D SCO2 SDHB SDS SLC16A2 SLC29A1 SMS SQLE TK2 TYMP
Column: media-3.docx-0-Gene_Symbols

Paper: PMC10942463
